Source: Rummagene, which extracts columns of genes from supplementary tables. Genes are given as human symbols even where the study used another organism, and not in the table's order.

Genes (14): CALM1 DNAJC10 GLRX GSTA3 KCNQ5 NUP35 OGFRL1 RNF149 SLC9A2 STYXL1 TFPI VMA22 ZNF502 ZNF729
Column: 12864_2018_4827_MOESM1_ESM.docx-0-Human_Ortholog
Caption: in two human GWAS cohorts: The Cancer Genetic Markers of Susceptibility (CGEMS) GWAS with **1**  Gene expression correlation analyses cis-eQTLs associated with (TRAMP x WSB) F2 mice prostate tumor burden genomic QTLs: Fourteen genes harbor significant cis-eQTL and expression correlation with prostate tumor burden. (DOCX 20 kb)

Genes (13): DNAJC10 GLRX GSTA3 KCNQ5 NUP35 OGFRL1 PKHD1 RNF149 SLC9A2 STYXL1 TFPI VMA22 ZNF502
Column: 12864_2018_4827_MOESM2_ESM.xlsx-Sheet1-Logistic_regression_analysis_of_eleven_candidate_genes_using_tumor_expression_data_derived_from_TCGA_GSE21032_and_GSE46691
Caption: derived from three datasets: a TCGA cohort of human PC (n = 499); b) GSE**2**  Logistic regression analysis of eleven candidate genes using tumor expression data derived from TCGA, GSE21032 and GSE46691. Five of eleven candidate genes CCDC115, DNAJC10, RNF149, STYXL1, and ZNF502 that harbored significant associations with aggressive disease traits in TCGA cohort only. (XLSX 17 kb)

Paper: PMC5996485
